Paper: PMC12264910 (part 2 of 2)
Gene lists read by software from the paper's tables and supplementary files (Rummagene). Names were converted to human gene symbols, whatever the organism studied; row order is not kept.

Column: Table_1.XLSX-Table15-Unnamed_4
Genes (667): ZIC1 AMOTL1 PLA2G6 GAS2L3 TMEM202 DNAJA3 TBX5 IHH UNC5A SNPH TAOK2 SESTD1 NF2 RREB1 VOPP1 RNF175 JAML UBE2A CSNK1G3 ESF1 SLC35D4 ARID5B DMXL1 ABCD3 PTGS1 DRC4 TIMM50 TMEM128 DEDD THSD7A MSL2 UNC5C BAZ2B PARP2 ST7L DAP GTF3A MUC12 MFF TMEM177 SENP1 CHD2 GBE1 TM7SF3 MSANTD1 UNC79 AMD1 BCOR COG5 CPQ TMEM219 TOPAZ1 RBBP7 DNTTIP2 MAD1L1 KIAA1958 FGD6 HDAC6 ASPDH LDB2 COG4 FNBP1 MICU3 P2RY13 MRGPRG PIWIL1 LRRC74A LGALS2 TRAM1L1 ALMS1 MDFIC2 HBQ1 KATNIP GTF2A1 LRP1 LMAN2L STAB2 PCSK6 AK8 MOB2 NNT TMPRSS3 KMO EBF1 SLX1A SIGLEC1 CLPTM1L TMEM107 XXYLT1 TSTD2 EVA1C TDRD7 CFAP418 MVP SPRED2 DGKI GPR156 RAPGEF2 FZD1 CD69 MAK16 LEPR NPRL3 IVD WDFY4 CALCRL NEO1 FKBP5 TLR8 DIABLO UBA3 ARHGEF6 POLD3 MBNL1 ZBTB34 ADGRV1 CCDC171 SMAD7 HOXD12 GADD45G TRAK1 EGR2 SAMD12 ADO PCSK1 FER1L5 CDC42EP1 KLHDC9 SPTB SYMPK FBLN5 TNNI3K MAN2A1 TBC1D8B CDC25B MC1R BRPF3 APAF1 TRPC4AP TOX CCDC8 SLC17A8 TCF25 GREB1L LRRC58 CFAP44 SYT11 SELE SMCO4 DLX3 AHR BMP2 PRDM16 SLC7A2 FKBP1A GLIS2 POMP COL5A3 GNPDA2 RASGRF2 MBNL2 PKNOX1 MRPL41 SNN XPO6 COL19A1 RASEF NOD2 MEGF9 KHDRBS2 CRISPLD1 TIMP4 ZNF394 NNMT WASHC5 TSC22D1 QTMAN CRTAC1 BIN1 NFIB QPCTL ANO5 TXLNG CAMKMT KCNH2 NCKAP5 RNF145 ITGAX CORO7 CFAP36 CDK5RAP2 BRMS1L DOP1A CHN2 PTPDC1 TMF1 EOGT ZNF341 EIF3H SOX8 REPS2 DCAF17 PPP1R9A PBX1 ANKRD13C LYAR NT5DC2 VAT1L DDX21 CDH13 PAGR1 RABL2B UBE2J1 CHMP4B RYR3 SLC1A1 PPM1D POFUT3 GRIN2A KPNA4 CD70 MROH1 PHACTR2 OSBPL2 ASTN2 UNC80 GPR158 BICC1 PI16 GSC OSBPL10 MMP28 TMEM40 RARB SLC37A1 VPS13A NPC1L1 SUSD2 FAM186A MRPL1 GPC3 NCBP1 ZBTB16 COL6A3 EBF3 ALDH6A1 EYA1 MAZ IRAK1 YJU2B NRXN3 MRPL44 TMEM150C TSHR CORO1A ARL6IP5 ADAMTS3 SLC43A1 HOXD11 ERP27 WRAP53 PPM1A UBE2D1 SASH1 LRIT2 GARIN5A RIOK3 MMS22L LUC7L RABGAP1L SUPT7L PRRT2 EMB DIAPH3 NDUFC2 GGA1 ABCA12 PIKFYVE CTNNA3 HEPACAM2 TNRC6A CTC1 COP1 APBA1 SNRPD2 STRIP1 STK3 TTN CREB3L2 TBX15 SPATA6L ABCC6 SHANK3 PLEKHG7 PELI1 CAPN6 CSMD3 PCSK5 CDC42EP3 COMMD10 ALCAM DGKB CCDC34 CLMN LHFPL7 KIDINS220 LRP1B CACNA2D1 ZNF410 COCH SERPINA4 ALX3 ODAD1 GUF1 OTOP1 RIMS3 ZRANB1 NPEPPS AGXT2 DPYD STK24 CADPS ABLIM3 SNX20 HOXD9 USH2A NOCT IL17F TMEM131L UNC13B PDCD1LG2 CSN2 PARP12 IMMT SUPT3H NET1 RNF43 HOXA1 ZFAT HHIPL1 SPEF1 TBXAS1 AP3B1 LPP CRAT COL26A1 ENGASE CLSTN2 ALK FSTL4 BCLAF3 FRMD4B IFT22 SRPX SYT3 OLIG2 PTPRG RGS12 RECQL TMEM65 SGF29 SYN2 TANC1 WWC2 TTC34 GPAM MECP2 FCGR1A KRT82 COL24A1 SND1 PARD3B CDIP1 PARN HSPA12B WIPF1 CYRIA SORBS2 MRTFB MTUS2 ZMYM1 CLASP1 PROSER2 DBNDD1 NUSAP1 HOXD13 ADTRP APOBEC3A KCTD9 ARNT CARMIL1 DLL3 PIEZO2 HMOX2 KNSTRN DDR2 PLCE1 EPC2 GYG1 NT5DC3 EMC10 SMARCA1 HOXD10 RFWD3 GPN1 ADAM22 HSD17B2 WNT2B THOC5 ME1 PSD4 SLC35F6 TMEM260 SLC28A3 EXPH5 LRCH2 DIPK1B SF1 PDK1 ITPR1 HMGB1 SF3B3 ZDHHC15 HSPA6 AGMO STEEP1 KIAA0586 CYLD GATA6 NMRK1 LGR4 ASAP1 SERPINE2 SLIT1 USP26 DISP2 PAPPA2 P2RX7 PPM1H PPARG ATF4 PRKCB RTN4 NRCAM MTHFR GOLIM4 RABEP1 CADM1 SLC9A4 UBE3D SRSF11 FAXC SLC46A3 RPS6KA5 BET1 OSBPL1A XPA MTPN BORCS6 HBM TNK2 SQLE USP34 MPDZ SDCBP2 NIT1 STXBP5 BMPR2 GNE AJAP1 STXBP5L AOPEP PTPA SNTG2 TMTC1 CDK14 LRRC9 BAIAP2L2 SHCBP1 PBLD GRID2IP EVX2 PRUNE2 EHD3 NEIL3 OPA1 CABIN1 SUCLG1 GLRX3 PRCP ITM2B SIDT1 GJD2 GIPR ACSM5 PYROXD1 HMG20A ENOPH1 JAKMIP2 CBLB JOSD2 SYBU NSUN7 RGMA CDHR1 DYNC2H1 CTTNBP2NL KCNH1 SERPING1 GXYLT1 ENDOV JCAD LMF1 OSTF1 CLYBL DISC1 TATDN2 LEKR1 FMO5 ADCY2 APOBEC3F ITGA6 BABAM2 DAG1 AKR1D1 SLC38A6 PCCB PDLIM5 DIPK2A EML6 NMRAL1 ACR ABCG2 EEIG1 PPP1R1B SMOC2 JADE3 NEUROD2 NECTIN4 AFF2 DDHD1 ANKRD55 PLS3 STC1 MYCBP2 TSBP1 GNAT3 MYBPC2 FBXO42 ENKUR DAAM1 BECN2 NDUFAF1 ACVR1 DYNLT3 RBMS3 HOXA2 AGTRAP VWA3B SCAPER MPHOSPH9 FBXL5 ADGRL2 ZC3H13 MRI1 FILIP1 SLC25A53 NAALADL2 PFDN2 THRSP UNC13C PRR15L EFNB3 FRMPD4 HTT SEMA3C DPH7 HHAT GLRA2 BCLAF1 ICOS ZNF248 PHAF1 RNF216 VPS33A DRD3 BEX5 DDIAS CDH12 ADRA1A APBB2 TYW3 EIF2S2 TENT4A BTBD9 JMJD1C SEC22C NAPEPLD FOXP1 SLC25A24 CASP1 EIF2AK4 GDA WNT9B PPP2R3A OXSR1 NSFL1C CFAP221 CXXC4 YPEL4 POLQ CDK19 PNPLA7 CPB2 IL1RAPL2 KIFBP JAZF1 CABLES1 KANSL1L AMTN SLC6A18 HYCC1 PARD3 DST TEP1 FSIP1 RUNX1 CTNNA2 DOLPP1 RGS5 MITF RNF213 BBOF1 SYNRG IGF2BP3 FGF12 SPIRE2 MTSS1 TOP1 STK4 PNPO DPYSL3 CLIP1 NPTX1 MRPS9 GLIS3 KRT79 GRID1 QPCT PKHD1L1 SMC5 ICE1 ASCC1 LRRC40 VPS54 SLC13A4 NSMCE2 NKRF ILF3 RAPGEF4 FBXW2 CITED1 OTC FSD1L ADAM9 SYNJ1 GYS2

Column: Table_1.XLSX-Table16-Unnamed_4
Genes (560): AP2A2 KIAA0586 TRIP4 EEF1D STAC CAMK1D SNPH HIPK2 DAAM1 SDCBP2 ACTMAP KLHL17 SLC25A53 ARHGEF39 MROH6 RTN4RL2 NEK2 IGF2BP2 ST7L SNRK GALNT7 REC114 KIAA1210 MYRF N4BP2L2 ANO5 TMF1 CLASP1 DAGLB ZC3H15 DYNLT3 GPHN CCDC107 SORBS2 PHRF1 MAGOH TPD52 OCA2 PKNOX1 KIFBP MADD FHOD3 RASGRF2 PRP4K CCDC148 IQSEC2 HCN1 SLC9A7 LRRC4C LEPR IL4 RAB9B NHS RIOK3 MVP DBNDD1 DGAT2L6 PDZD2 PPP2R2C CDC5L MNAT1 ALG14 IHH MARCHF7 ARL8B SENP2 PRMT8 KIF3A MID2 PARP12 CRISPLD1 HHLA2 HOXC11 TSPYL2 AVPR2 SOX8 CSMD3 SELE UNC13C COL1A1 PITPNM2 COL24A1 FUT8 TCF25 STK32B TBC1D21 CDHR1 SLC25A13 MAST2 HAGHL MUC12 CDK19 MYO15B SHARPIN POFUT3 ADAMTS5 PDZD4 BRWD3 PTPN13 FCGR3A EML6 SLC4A4 SLC15A1 FBXW2 GLDN GNL3L HTRA2 PLAAT1 CPA3 TANC1 CCDC78 FAM3C SLC7A8 PACRG GAPT GYG1 TUBA8 FGFR2 BCLAF3 PTH LARP1B EVA1C PPP2R3A TCF20 MYZAP CTNNA3 FRMD4B CYRIA MDFIC2 BAZ2B IGBP1 TUBGCP4 UBQLN2 SOX9 POF1B ARL6IP5 CDH13 KPLCE SEMA3C VWA3B ANKRD13C SLC35D4 SEPTIN3 TCIM APBA1 TOP1 BTBD7 TBC1D8B REPS2 RAD51D ATP13A5 PLEKHG7 HGH1 SLC15A2 UNC79 TOX YPEL4 NBDY TPM2 HDAC9 EDA2R APOBEC3A TDRD3 SF1 HMGB1 NEK11 CCR7 SMCHD1 GRIA2 MEF2B THBS1 CDC25B CHN2 GAB1 MYBPC3 RUBCNL AHRR MROH1 FGD1 PODXL CA9 NSMCE2 NET1 SCML2 CUL9 AGMO PCDH7 RFXANK IRAK1 MYO16 GRID2IP LPP DGKB BUB1B UBA3 CTTNBP2 RAPGEF2 KLHL2 SIT1 PIEZO2 CTNND2 OPHN1 HOXC12 CHM RTN4 POU3F4 LRRC2 SMARCA4 CTTNBP2NL UNC50 XPNPEP3 SLCO5A1 CEBPE G3BP1 SHC4 ANKIB1 TMEM45B DENND2C LTN1 BRCC3 SLC38A12 FAM117B GPC3 WIPF1 ITPKC THOC5 CDK10 TMTC4 WDR11 LARP7 LOXL3 PTPRG DTNA LYAR TMEM47 RAP1GAP2 VMA22 CISD2 RARB STK24 TBXAS1 RPS6KA6 FMO5 CYLC1 GRIN2A MYOM3 EDRF1 SLC6A14 SCAF4 ZNRF4 CBFB MC1R MYO10 RAP2B TIMM50 MAF1 RBBP7 MEGF11 XK PHF24 NOL11 CELF2 ATR RNASET2 ZC4H2 SLC38A6 QTMAN TWIST2 ARHGEF26 IMPG1 CASK DCUN1D4 MAPK8IP2 PBLD FAM13A WDR70 BTBD2 FAM217A MAP1A LYST COL6A3 DRC4 PIGK SECISBP2 MAST4 ASAP3 TXLNG ARSA CDKL5 SMC5 PDLIM5 DMXL1 CIBAR2 STK3 IL20RB TRAF6 XPO6 WDR97 HERC2 PPIP5K1 EML1 SUPT20HL1 AR DQX1 UTP20 ABRAXAS1 ADRA1A ODF2L PRKG2 PRDM2 CLIP1 FAM120C MITF MYF5 ALCAM MECP2 WDR44 MSANTD1 ARL1 CLTRN KNTC1 ARHGEF6 TRIML1 EXOC3 SNRPA HYCC1 LRRC25 EXD1 KCTD1 METAP2 ZNF185 CHAF1B FOXR2 MAOB LMNTD2 ZC3H4 COL26A1 HSD17B2 FNDC3A ATP11C ITFG1 DPY19L4 NCAN PSMD10 TEX11 NBN ZMAT1 ACADL LMO3 HSPA6 IL1RAPL2 PRDM16 GRIK3 PUM1 CDC42BPB MRPL1 PLOD2 DOP1B SLITRK1 TOPAZ1 DGAT1 DDC SCN1A KDM4C NPTN SPIRE2 BOP1 BMPR2 DENND1A PPM1H HEPH GAB2 PRMT3 RYBP ADGRL3 NR2C2AP RBM41 PTK7 MYCBP2 RUNX1 LGSN ATAD2 SOX5 RPS23 ERP27 NARS2 CAMKMT GABRG2 SPTBN1 CYP2E1 CNOT2 ERBIN LDLR STAU2 GRIN2C ATP2B1 PKHD1L1 MPHOSPH9 LGALS2 AP5S1 HSF1 AMER1 PRMT2 SEPTIN11 MTUS2 VPS9D1 CZIB ZC3H12B CHD2 SHCBP1 CNTLN CYP19A1 DOP1A PGGHG SRGAP1 COG5 LRRC52 PCLAF CD69 RTP3 STC1 METRNL TMTC1 KLHL1 SLC9B2 ICA1 PXK MED13 FNBP1L KDM7A CIAO3 ITPR3 QTGAL ST13 CDC42EP1 MSN IFITM5 SOX30 ATG4A ZNF462 KCNH2 GRM8 FGF12 ACTN2 EOGT AFDN GGA1 LRP8 NLRP6 EIF2S3 PLCXD3 GPC1 COCH DTX2 SAMD11 CLDN3 NECTIN3 MAP3K15 CCDC175 RTTN CCNI BEX5 ACOT6 IMP4 AP1G1 OVCH1 ATXN1L RGMA KCTD9 ADD2 RAD50 TP53BP1 RASEF P2RX4 CLNK EAF2 PCSK5 MTR USP26 MID1IP1 LAS1L KCNB1 NAA20 N4BP2L1 ZNF711 SLC14A2 LRCH2 SLC30A1 PAGR1 HCAR2 IGF2BP3 RABL2B SERPING1 SLC24A3 BTBD9 TTN DDX21 SLC12A7 NDUFAF6 SYBU SPCS3 SYCE1 CFAP61 UBASH3B RECQL5 HTT FYN CD300E LRRC56 NOC2L PBX1 CADPS ZNF276 SPATA2L SLC43A1 LMOD3 NF2 CEP104 GAD2 DUS4L HDX MBTPS2 PRUNE2 HNRNPR PHC2 FBXL5 STK36 RABEP1 CLCN3 PSME4 TMEM128 CWF19L2 TSC22D1 SLC35F6 CCDC18 GNAQ CELF1 RAB3GAP2 SSBP4 FAM199X MORC3 VWA8 GPAT3 DNAL1 APOOL KDELR2 MLLT10 DMXL2 ARB2A GABRG3 PEX2 RGS5 WNK3 FOXP1 LRRC17 CASP1 ZGRF1 CRNKL1 CALCB CYBB

Column: Table_1.XLSX-Table18-Unnamed_9
Genes (274): PSMG1 SELENOM NRP2 STAB2 GP1BB SERPINE2 TRIM66 TNK2 TRH SETX TLN1 IMMT KIAA0319 PPOX SMTN FGD5 METTL6 FAM221B RUSC2 TRIM4 DDR1 ZNF324 NDUFS2 PIP4K2A PFKP RAMP2 PLEKHH2 FANCE PNPO CDYL2 EPB41L3 WNK4 GLIPR2 ABLIM1 SALL2 CEP43 GRIK3 KCNH8 ITPRID1 CNNM3 SCCPDH CCIN CREBBP PRR15L FBLN2 GIMAP6 INTS4 DHCR7 SLC12A6 AGPAT5 CFAP221 SLC23A3 DPYD MBLAC1 POPDC1 SNX27 PFKL RYR2 HRCT1 CGA ADRA1D ATP6V0A4 CCDC7 PTGIS SPATA17 NADSYN1 DENND1A SLX9 CLDN5 SPAG8 TSHR SIPA1L3 CPNE8 GIMAP2 PARVB PCDH10 OPCML ANXA1 ALOX5 CRB2 CIMIP2B B4GALT5 WASF3 ARHGEF39 TNPO1 RPL10A ARL4A CCDC171 MCM7 GJC3 BACE2 TOP1 THRSP TPM2 GABBR2 RIC3 RUNX1 NDUFC2 MGME1 CSMD2 CNNM4 IL38 APOA2 ZAR1 SACK1E MEF2C HIPK2 ADGRB3 ARHGEF26 ZNF132 SRGAP2 CNTN5 TESK1 RAD52 SNX5 KCNH7 PIK3C2G NT5DC3 SEPTIN5 TUFT1 AOC3 TNFSF8 ST6GAL2 SMOX TGDS DZANK1 NUP214 SLC10A7 DOCK8 UBE2E1 PLCL2 THADA ANKRD23 CLEC16A CFAP410 CDK5RAP3 PLA2G3 ADAMTS4 AP4M1 CA9 CNPY4 TMEM8B LAMC3 EDIL3 ITGAM SLC17A4 SLAIN2 AVL9 BRWD1 CD86 RPS5 KDM4B SLC10A4 ATP10D WNK1 FSCB KAT14 CLTA SLC17A1 RRP15 CNTD1 COL11A1 KIF3C CCR7 RASGRP1 ITGAX TBCCD1 TEAD3 PMEPA1 TMEM245 ARHGAP20 ASXL2 RECK CERS3 SPAAR LMTK3 CCDC107 CDH7 TMEFF2 MSMP SCTR FRMD1 FGF5 KCTD14 PARVG ATP1A1 GRIP1 CREB3 DNAJB11 ETFA XKR5 AIRE DOK5 TENT5A OVOL2 SP2 KCNJ6 RIPOR2 PTCHD4 TAF6 NAV3 COG7 CDK14 SIT1 PRR16 EAF1 KCNIP4 RFT1 COLQ NPR2 NTNG2 ARAP2 ZNF133 USP21 RNF225 ADGB CABLES1 MAP10 TRDN RGP1 AOC2 PRKCD CDC45 ANKRD39 IHH ABL1 ELMOD1 CD72 MRPL44 TOMM40L A4GALT TGFB2 BECN1 PPARD ZKSCAN1 RASA2 RCC2 SULT2B1 STRBP AMOTL1 PTPRS HACD2 ZNF644 CDH9 BCAS1 AGAP1 PPP2R5E SEMA4C KCNH1 ATP13A5 CDS2 SATB1 BICC1 TUB B4GALT3 MARCHF8 EDN2 ITPR2 ACP7 CCR6 N4BP1 PCNA CTNNA3 ERBB4 ZBP1 ARHGAP15 KCNJ3 SGPP1 FRYL MELK GNE INPP5J GBA2 FRRS1L

Column: Table_1.XLSX-Table19-Unnamed_9
Genes (275): FGF5 GRK2 ZNF133 SPATA18 PARD3B FADS1 CGA CDHR1 CDK14 NPR2 PGGT1B MEIS1 RUSC2 CD72 KCNH8 ARL4A GLIPR2 SPAAR ERBB4 THRSP RFX3 LRIT2 SCN7A PFKP CABLES1 ZNF521 PRKG1 MAP10 APOA2 REC8 ALDH1A3 TOP1 AFTPH PSMG1 TRIO HTR2A CNNM3 CASP10 RCC1L SPAG8 CNPY4 TMEM43 ARHGEF39 KCNH5 FRMD1 N4BP1 TRPV4 DPYD AGBL4 TGDS EAF1 ACP7 CDH13 TBCCD1 RECK CCDC107 NDUFS2 TMEM176A KCNIP4 ZMYND11 SEC24B RNF31 PTCHD4 NAV3 WDFY4 TSHZ2 ITGAE ATP13A5 PARVG RASSF4 TLN1 TOMM40L TESK1 STRBP MBLAC1 GBA2 CERT1 ELL DOK5 CASP8 AMOTL1 CD86 HRCT1 DENND5B THADA NKX2-8 CCDC195 CLEC16A TNPO1 ARHGAP10 PDSS1 COL25A1 SATB1 TAF6 TEKT3 B4GALT3 ANKRD39 KCTD14 SNX5 SULT2B1 FZD8 PCK2 EDIL3 MARCHF8 CREBBP DNAJB11 CCIN COLQ JADE1 POLK GRIK3 CSMD2 PLEKHO1 ADGRB3 RPS13 BRWD1 TMEFF2 PLAC8L1 PSME1 CRLF1 SCCPDH SALL2 OVOL2 MCM7 COL18A1 MSMP GIMAP2 PIK3C2G EPAS1 FKBP8 VTA1 CDYL2 PRR16 NDUFC2 GABBR2 SLC23A3 NELL1 SIT1 ASB18 SGPP1 XPC KCNA4 PRMT9 UTRN DOCK8 WNK1 PDIK1L ADGB DHCR7 GIMAP6 ANKRD13D KDM4B CCDC171 RAD52 RXFP2 TPM2 CIMIP2B GRIP1 AP4M1 ABL1 MGME1 IPO4 SLC25A40 CNNM4 TRIM36 FAM13C PSME2 EPB41L3 ARAP2 TMEM8B PPP2R5E FSCB SACK1E SEMA4C ELMOD1 MCOLN3 RCC2 ASXL2 USP21 DENND1A DEUP1 METTL6 FBLN2 ALOX5 ARHGAP20 EMC9 KIF20B LMTK3 NTNG2 BCAS1 TMEM59L AGAP1 ITGB1 PPOX DTNB EVC2 CERS3 TRIM63 CA9 CRB2 NADSYN1 FITM1 SCIN PLEKHH2 CLTA PRSS12 COL11A1 NRP2 P2RX5 APBB1IP INSM2 GET1 KAT14 TAGAP GNE MEF2C RALGAPA1 IHH PTPRC CREB3 TMEM163 TRH HMCN1 PTPRS SLC10A7 VWA2 PANK1 APP POLD4 PLCE1 DZANK1 INTS4 ACP1 IMMT ANXA1 DOCK10 UPP1 OTULINL LRRTM1 ATP1A1 RAB11FIP5 MELK TENT5A PARVB ITGAX DPP10 HIPK2 SSH3 SNX27 DCAF11 ADAMTS4 DDR1 FAM222A LRRFIP1 MACIR DSCAML1 KIF3C RGP1 REX1BD KXD1 ITPR2 SLC19A1 UBA52 DNAI3 QTMAN POPDC1 LRIT1 FAM221B DDX10 ITGAM LRRC66 ANKRD23 PLA2G4E SETX SSTR2

Column: Table_1.XLSX-Table20-Unnamed_9
Genes (218): GJB4 CGA CADPS2 CRACD ITGAX SLC5A5 PUS3 FAM171B VGLL4 ECEL1 NETO1 CFAP20DC SH2D6 PPP3R1 ANGPT1 DLK2 MSC SPA17 CERS3 SMG8 HOATZ HRCT1 RASL12 CD109 IHH USP53 FAM221B RFX3 PRKCZ RPL18A KBTBD13 DISP1 DNAJB11 AMN ZNF367 PDE5A CCL16 SLAIN2 NDUFB3 MITF PFKP AMH NAV3 REX1BD BROX SRGN DDX25 TMEM59L ELL ABCC10 CDYL2 RPGRIP1 NRAP AGAP1 UBA52 PABPC4L GBGT1 PRKCD LAYN CCDC9 CDH9 EVC GJB5 APP EXOC6 GJA4 SLC18A3 AIDA CDC42BPB DRC11 DPYD ZSWIM2 CSMD2 NT5DC3 SIAE DYM SLC23A3 ACKR3 CHRNG TMEM215 FBXL7 TMC2 CDSN WASF3 AP3D1 SLC9A9 DDR2 DMRT3 LRRC66 STK32B GJB3 ORC2 ZNF236 MLLT3 ALOX5AP FAP RAD50 GUCY1A2 KLHL2 DMRT1 PLEKHJ1 SLC51B TTPA LHPP CASP7 EI24 TBCCD1 EFCAB6 IL10RB LRBA PIK3C2G ALS2 STT3A STAB2 PTPRG SPATA18 POC1A PRKAR2B CHD8 IMPG1 SETX PPP4R2 RAPH1 RASGRP1 CLIC6 SPRY4 KIRREL3 ITPR2 EVC2 FGF5 SP110 PRSS56 COBL EPSTI1 SEPTIN5 RUFY1 ALAS1 SLIT1 DOT1L UFL1 CLNS1A FMN2 ACAA2 DCC KCNH1 DEUP1 GXYLT2 HYLS1 TMEFF2 WBP4 ZNF318 ZYG11B KBTBD6 GGH PHC2 CLYBL CWC27 NCAPG2 RSPO3 SUPV3L1 CCDC124 SPAAR ANKUB1 TMEM192 GRM5 BBS7 EEF1A1 BST1 FAM177B SPAG8 SF3A2 PTCHD4 SLC10A7 VWF BTG4 CHAT TANC2 TIAM1 BRWD1 SAE1 AFG1L TRAF3 NELL1 SLC35D2 CHEK1 MOXD1 FKBP8 SCCPDH AMOTL1 ARHGAP15 ACP7 TENT5A KXD1 SDC2 GP1BB CRLF1 ERCC6 CDK15 NPR2 MEF2C TMEM8B TRDN MTFMT PSMG1 TNIP3 WWTR1 ITGAM MEIS1 TLR9 DNAJC15 SGPP1 MAP10 AQP11 TKT SLCO5A1 FYRD1 MYOF JSRP1

Column: Table_1.XLSX-Table21-Unnamed_9
Genes (222): PLAA SLCO5A1 COL7A1 KIF16B QTGAL DENND10 MFAP5 UBE3B CCL5 KIAA0408 B4GALT5 SLC6A19 AHDC1 HSD17B4 RGS7BP EBF1 ZBTB49 ADGRV1 TXN MYO1H C1QTNF2 SLC12A9 TTC6 RASSF9 CLNK RASA2 SNX5 PAK5 ABCA1 CXCL1 KDM8 FAM3C PELI2 METRNL FLVCR1 NRP2 ISG20L2 RASD2 FOXD3 RYR3 ASAP1 CD53 LASP1 MMP27 ZRANB3 EFTUD2 PDC NES ZKSCAN8 FAM78B GCNT3 ADA2 CMKLR1 SULF1 CAMK1D MYBPH PRDX3 AGBL1 KCNK1 SLC6A18 CTNNA3 EEA1 LRRC49 CXCL11 KCNA3 SVEP1 ABI3BP CYRIA CCL16 LOXHD1 ARMC1 CCDC179 GTF2A2 C8B FLI1 FAM187A GNAQ ZAN COQ2 HDHD5 EFHD1 EPHB4 SLC26A6 SEMA6A ELP4 COL2A1 PLXNA4 C8A RCL1 MCF2L2 FBH1 SEZ6L LINGO2 IL17RA TEKT3 TMEM45B SRRT FBXL7 CPED1 IL15RA TMEM114 LYAR EHMT1 EIF3A TTC7A AADACL3 AGBL4 JADE1 OTOP1 FGR HGF CHEK1 TMEM89 CDH2 OAT NAV2 NKAIN3 GAS2 AK3 LYPD6 WDR25 ROPN1L RAB1A BNIP2 DZIP1L BTRC ACHE KCNN3 PTGIS ACOXL GIGYF2 CDK6 GCSAM ARRDC4 FRMD4B TMEM121B RPL23 MAN2A1 CDC42EP3 FHIT EI24 RAB3GAP1 SEC63 CWC25 TMEM106C TRPC4 TLL1 ART3 PDGFRA CELSR3 NLRP1 ZNF385D LVRN METTL25B NSMCE1 NELL1 NRARP RIMKLB SDK2 PIK3C3 CMYA5 MAP3K8 MGME1 DNAJC5B VIRMA CDK1 RALGPS2 TMEM128 TIAM1 TRIM55 HDGF RDH14 KIF18B PARM1 SLC30A8 KCTD10 GSX2 MSI2 MRPL24 ABAT PLPPR5 CDSN DBR1 BCLAF1 SPP2 HACD1 CCDC182 ZFP36L1 SLC4A7 MTFR1 WHRN EEF1A1 PYROXD2 KCNJ1 DPY19L1 ODR4 PRCC APP GGH AKAP1 PRKCA MMP7 SLU7 EXD3 ANKH STT3A OVOL2 HIGD1B ANKRD17 COXFA4 ATL1 SPMAP1 TFEC TMPRSS7 AXDND1 GSG1L POU4F3 NT5C1B MAP4K5 ZNF134 ELMO1 WNT16

Column: Table_1.XLSX-Table22-Unnamed_9
Genes (230): ARHGAP32 SPRY4 EXPH5 CAB39L RIMBP2 NCKAP5L NFATC2 NCKAP5 ANAPC10 ZNF835 SLC8A2 LRP1B ARTN FCAR TRIM40 ANTXRL OVCH1 HSD17B4 H1-4 TTLL7 TRIM31 TRIM67 SLC41A1 SSH2 F5 GIPC2 PDS5B TSBP1 RDH14 KCNN3 DYNC1I2 GEM ZBTB40 EEA1 CACNA2D3 CORO6 MYSM1 RNF122 PHF2 ANO2 FOXO3 QRFPR NT5C1B TMEM143 TP53I13 TRAPPC8 ANKRD13B FAM120A CCDC32 PRDM14 EIF4G2 KCNJ5 KCNK12 PPP6R3 MAPK9 APOBEC1 EMP3 NID2 DPY19L1 NDUFB8 AAGAB ZBTB7C VWA5B2 DPH2 CLP1 KNL1 TMX2 POU5F1 IRX6 NCOA2 GFPT2 UTRN DUT DVL3 DNAJA2 EVC2 PLCXD3 CTNNA3 ATP6V0B PITPNC1 CCKAR CCDC9 C1QTNF2 TCF19 ABCF3 HYDIN AKAP1 PLPP4 BCDIN3D SNAP23 CEP85L NELL1 SLC39A9 TBC1D4 SLC6A5 ADTRP LY86 AICDA CHURC1 COIL ARHGAP29 MSH4 MTR PRKCB GSX2 LMAN1 SERPING1 BIRC5 TLL1 WNT9B ZNF879 SLC25A12 CTR9 ASPH PTTG1 LPP PPM1D OSBPL1A FREM2 PSORS1C2 EIF2B5 B4GALT2 GPT2 ZNF318 PRKN SPARCL1 TOR4A ERGIC2 HSF2 ATP2B4 IPO13 AGPAT2 TENM3 WNK1 RIMS1 PLEKHG1 GAL TRIM15 AOAH NUDT9 CPLX4 GPR68 PTPRG SLU7 HSD17B12 CCDC182 CDSN BDKRB2 NRN1 HSD17B11 ODAD1 ZNF354C SYPL1 SLC35F1 TMEM225B VIRMA DOCK4 EGFL7 PAXBP1 THADA SLC19A2 DLGAP1 SVIL WNT3 RPUSD2 SHISA9 SCPEP1 MEIS3 HAUS2 SCAPER ST3GAL3 SFPQ STMN2 CBR4 MSH2 H1-6 IQCH FOXP2 WDR7 DIAPH3 KIF6 GALNT16 PDGFRA MED19 SERINC1 RIMKLB NRARP AHI1 YPEL4 AFG1L ACP5 CCHCR1 GK5 GIT1 LRRC57 SETD7 FYB2 RAB29 EXD3 C5AR2 ZMYM4 MSI2 ARK2C BCL9 NPEPL1 CNN1 STARD9 TRIM10 TESMIN EVC NELFB ECSIT MPDZ DHX34 KCNQ5 CWH43 TMBIM6 LOXHD1 RBFOX1 L3MBTL1 ZDHHC5 MFAP5 ZNF653 CLVS2 HS3ST4 ERMAP TRHDE DUSP26 CRMP1 ZNF114

Column: Table_1.XLSX-Table28-Unnamed_1
Genes (16): HOXC8 HOXA10 HOXC6 ISX ALX3 LMX1A ALX1 HOXB6 SIX4 HOXC9 SIX1 PITX1 HOXA6 HOXC10 HOXA1 DLX4
